Source: Rummagene, which extracts columns of genes from supplementary tables. Genes are given as human symbols even where the study used another organism, and not in the table's order.

Genes (477): PGAM5 COQ2 NDUFV1 CTBP1 DHODH TFAM SLC19A2 NDUFAF2 NDUFS3 NDUFS7 FARS2 PDP1 MT-ND4 NDUFC1 RRM2B UQCRB IARS1 GATB DDHD1 HIBCH UQCR11 LIG3 NDUFB10 ATP8A2 SERAC1 MTRFR PNPLA8 SLC25A22 TRAP1 NFU1 NDUFB2 AUH DNA2 COX11 STAT2 HLCS SEPSECS HIGD1A TIMM8A COQ6 GLRX5 IDH2 P4HTM COASY CPT1A GCDH TRMT10A IARS2 POLG2 MTPAP MCAT CRLS1 MECR SUCLA2 PET117 MICU1 CISD2 ATP5MC1 ACADM PUS1 SLC25A10 MFN2 NUBPL MIEF1 SDHC DHX30 GAMT COQ4 FOXRED1 SLC25A20 GFER NDUFAF3 ATP5MC3 VARS2 OPA1 PDK3 PDE2A YME1L1 NDUFA3 PPA2 DNAJC19 STAC3 SLC25A32 BCS1L SCO1 MRM2 PDP2 NDUFAF7 TUFM SLC25A3 MT-ND3 SUOX FXN PRDX3 KIF5A COX4I1 SLC22A5 SLC25A19 RARS2 FBXL4 ACADSB DARS2 MOCS2 COX7A2 ATP5MK NDUFA13 ATP5MG MTIF2 NDUFB11 DLAT MRPS28 SLC19A3 ATP5F1A AGK ETFA KARS1 RTN4IP1 MDH2 NDUFA6 SSBP1 NDUFS6 CHCHD2 ELAC2 NDUFA2 HTRA2 VPS13D DGUOK PISD LIPT2 PNPT1 COQ8B NDUFS1 SLC25A42 LYRM7 COX10 RMND1 TPK1 TRAK1 PDSS1 TMEM126B ACADS COXFA4 UQCC1 ATP5F1E TAMM41 MGME1 HCCS BCAP31 LIPT1 MT-ND5 PDSS2 POP1 COX15 SLC25A38 MRPL10 REPS1 PTCD2 PYROXD2 MT-CYB UQCR10 PANK2 NARS2 ISCA2 HADH SDHD ARFGEF2 TMEM126A PNPLA4 MRPL12 PLA2G6 ATP13A2 HMGCS2 PYCR2 HSD17B10 TPP1 MRPS16 OPA3 HPDL GUF1 BOLA3 ATP5MC2 PTCD3 ATP5F1C PET100 XPNPEP3 MRPS23 NDUFAF5 TRIT1 CLPB COX7A2L CPT2 FDXR WARS2 ATPAF2 DBR1 OXCT1 TRMU QRSL1 NDUFAF6 IMP3 HADHA FDX2 FA2H NDUFB7 ATP5PB ETHE1 TK2 MT-ND2 GFM2 THG1L GATC COX4I2 TTC19 DMAC1 TYMP NDUFV3 SLC25A13 NDUFB1 LRPPRC MTRF1L SLC25A25 NDUFB8 MIEF2 NDUFS2 NDUFB9 COQ8A SARS2 MTO1 COA1 ADCK2 SDHB COX17 PRPS1 NBAS BRAT1 SLC39A8 TIMM22 UQCRH CP EARS2 IBA57 NDUFB6 DGAT2 NDUFA8 PRKRA COA3 NDUFA9 MRPS22 PRORP MRPS5 SDHAF2 COX5B CRAT ERAL1 NFS1 COA6 NDUFAF4 ATP5PD VARS1 TANGO2 AIFM1 ATP5ME MRPS7 NDUFS8 DNAJC30 EXOSC8 SPTBN4 PDHB ETFDH NGLY1 WDR45 TUBB4A FASTKD2 COX7C ATAD3C POLG DTYMK D2HGDH NDUFS4 TOP3A ACAT1 ATP5MGL COQ9 ALAS2 MT-CO2 PDPR PC MICU2 ACADVL DLD TOMM70 NDUFV2 MRPS2 UQCC2 ATP5IF1 PITRM1 NDUFC2 COX19 ETFB TMEM65 ATPAF1 MRPS14 RNASEH1 AARS2 DMAC2 HSPA9 OGDHL CARS2 ATP5PF ERCC6L2 NNT PARS2 COX18 MFF DNM1L TIMMDC1 TRMT5 C1QBP CHKB SLC25A12 GARS1 SUCLG2 TSFM NDUFA10 ADPRS SDHA HARS2 ATP5MF MT-ATP6 PRUNE1 MRPS34 SOD2 HMGCL MT-ND4L DCAF17 SUPV3L1 MICOS13 CHCHD10 MIPEP SCO2 COX5A SURF1 ATP5PO SPART NDUFB4 NDUFB3 COX6A2 PRKN ATAD3B TWNK LETM1 ATP5F1B SLC52A2 ACAD9 SLC30A10 NDUFA12 HACE1 ECHS1 UQCRFS1 SLC25A21 SIRT3 IREB2 NDUFAB1 SLC25A24 HADHB SLC25A4 MSTO1 MT-ND6 TIMM50 SACS TMEM186 ISCA1 AFG3L2 AFG2A COX6B2 SLC8B1 COQ5 NDUFA5 ABCB7 IDH3B LARS1 COX8A NADK2 GPT2 COX7B UQCRC2 L2HGDH HSPD1 GDAP1 GTPBP2 CEP89 NDUFA7 ACO2 RANBP2 COA5 GFM1 UQCC3 COX6B1 LYRM4 TACO1 TMEM70 CYC1 NRDC COA8 GTPBP3 COA7 SPG7 SLC25A26 CA5A MPC1 UQCRQ SLC25A15 MTFMT PMPCB MT-ND1 TRNT1 NDUFB5 ATAD3A PDHX PMPCA RYR1 LIAS ALDH18A1 MPV17 COA4 WFS1 ISCU SQSTM1 SLC25A46 NUP62 ADAR NDUFS5 COQ7 ATP5F1D ATP7A NDUFAF8 COX20 COX6A1 UQCRC1 ABAT C19orf12 COX14 MT-CO1 PCK2 TARS2 NSUN3 SLC25A1 PDHA1 CLPP FTL PARL LONP1 NDUFAF1 ATP7B MRPL44 SFXN4 TRMT10C OXA1L MRPL3 MT-ATP8 MARS2 FH LARS2 TXN2 GADD45GIP1 TAFAZZIN COX16 SUCLG1 IDH3A SDHAF1 NDUFA1 PPOX MT-CO3 NDUFA11 NR2F1 ALDH1B1 YARS2
Column: DMCN-68-287-s002.xlsx-NGS_Panel_version_3-Nuclear-encoded_mitochndrial_genes

Paper: PMC12766552
